Source: Rummagene, which extracts columns of genes from supplementary tables. Genes are given as human symbols even where the study used another organism, and not in the table's order.

Genes (13): FAU HTR1E RPS18 RPS19 RPS20 RPS21 RPS23 RPS24 RPS25 RPS26 RPS27 RPS28 RPS29
Column: 40846_2020_Article_596.nxml--Subject
Caption: is also our concern and it is great significance for practical application. Tables 1, **2**  Prediction accuracy of anxious subjects (%) (Before mindfulness adjustment)S18S19S20S21S22S23S24S25S26S27S28S29S30S31S32S33S34Average

Paper: PMC7862980
